Source: Rummagene, which extracts columns of genes from supplementary tables. Genes are given as human symbols even where the study used another organism, and not in the table's order.

Genes (16): ANGPT1 CLDN7 DUSP6 FUT8 IL33R IL6ST MDK MMP7 NR3C1 PGR RHOB RRM2 SPRY2 STAR TNFRSF1B VEGFA
Column: ijms-24-16678.nxml--Cell_Pathway
Caption: Gene expression levels in the endometriotic tissues from the entire cohort are exhibited in **Table 1**  Gene expression levels in endometriotic tissue (n = 33)25Cell adhesionCLDN7Invasion, migration and metastasisMMP7FUT8RRM2MDKRHOBSPRY2InflammationIL1RL1IL6STNR3C1TNFRSF1BAngiogenesisANGPT1sVEGFR-1VEGFACell proliferation and hormonal stimulationDUSP6ERαPGRSTAR

Paper: PMC10706360
